Source: Rummagene, which extracts columns of genes from supplementary tables. Genes are given as human symbols even where the study used another organism, and not in the table's order.

Genes (27): AK9, CATSPERE, CD36, DOCK2, FAM220A, FTCDNL1, GUCA1B, HBA2, HBB, IL34, IRAG1, LTK, MAGED4B, MCF2L, MISP3, MYCBPAP, PLA2G4B, PSG5, RAMP1, S100A14, SERPINB7, TMEM121, TRIM73, VAMP8, WSCD1, XKR6, ZC3H11B
Column: FBA2-7-e70022.nxml-TABLE_1-Unnamed_0

Genes (14): ANKRD1, CD36, DOCK2, GAPDH, GIP, HBA2, HBB, IL34, ISY1-RAB43, MAGED4B, MCF2L, S100A14, SERPINB7, VAMP8
Column: FBA2-7-e70022-s001.docx-1-Gene

Paper: PMC12147503
